Gene lists read by software from the paper's tables and supplementary files (Rummagene). Names were converted to human gene symbols, whatever the organism studied; row order is not kept.

Genes (372): MYH6, MYOF, ZNF780A, ZDHHC5, HELZ2, ACVR2A, MYH2, CRAT, ATP13A5, OTP, ZNF77, SLC30A2, FAT1, RAD54L2, WFS1, CHAT, RNASEH2B, SLC22A15, EHMT2, HNF1A, DLGAP2, SH2D6, COL6A1, ASPM, SLC26A4, MYO18B, ACTR1B, MYO7A, RYR3, VCAN, KRT77, HABP2, FGD3, ABCB8, SLC12A1, TBX15, WNT11, SLC6A7, BNIP2, TSPEAR, TTN, CYP3A5, COASY, L2HGDH, DCHS2, ATP13A4, COL1A2, MYH8, TCF7L2, CPXM1, DDX25, MYH1, CACNB2, COL22A1, PLD2, OR52I2, CPT1B, HSD3B1, C8orf89, ABCA7, KDM5A, PTPN21, TNFRSF13B, SLC5A4, ARIH2, SLC34A1, MSI2, OTOG, DNAH8, LRRC46, BSCL2, ABCB10, ABCB6, RGS9BP, ANKRD31, GPA33, ATAD2, PSEN2, IRF3, FAM162A, NCAPD2, ATP11A, KRT3, ABCC12, LRP12, DMGDH, SLC37A3, ISOC2, MYO18A, PLCG2, COL7A1, TTC28, ACY1, TNNT2, EBLN1, SLC22A16, ITPR2, MPZL2, ABCA3, ABCA13, BAZ2B, BCL2L11, COL24A1, TGFB1I1, HECTD3, CLIC5, IL10RA, SEMA3E, SYTL4, C1QTNF8, SHARPIN, CASP8AP2, CIB3, MASP2, SKIC3, ANTXR2, PSD4, PLD3, NPC1L1, CEP41, SYCP3, SPMAP2L, SEC23IP, F12, GSTM5, MATN4, BPGM, ALX3, ANO10, RGMA, H2AC17, MYO19, PGBDF, CNGA2, EPB41L1, TTC1, KRTAP11-1, IMPDH1, ITIH4, ITGB4, SLC12A8, CCAR1, CELSR2, MUC22, SCN9A, IFIT1B, DSG2, GFY, EFCAB6, IQCH, PNLIP, PDZD8, ITGAE, DNAH9, SLC12A4, MRPL22, TCF7, MXD3, FARSB, SCN2A, MACO1, MTMR7, DCT, KCNC3, TSC2, ATP9B, ZNF678, TUBE1, CYP2C19, CTSW, HTRA4, POTEA, WDR20, PLEC, PKHD1L1, CFAP70, ABCG2, THBS4, FER1L6, MMP2, FHL5, GRID1, PTPRN, GK2, SPART, SLC9A2, RPE65, FDXACB1, ZNF197, DLC1, KCNG4, ACTL9, POU1F1, CYBA, GNPTAB, COL4A2, PAPSS2, IFNL1, MICAL3, LGALSL, ALDH8A1, MSH5, LRP4, SACS, CLCN3, COL6A2, RYR2, EHD3, KRT19, GSS, TRIM40, RTL3, ZNF846, OCA2, MTMR9, TCF25, KIF1B, SLC26A7, CAPS, CYP4F3, CIMIP2A, MEGF11, DALRD3, CEP350, MYH11, SLC22A13, TYRP1, CRNKL1, CAPN12, SLCO4A1, CD276, KMT2D, HNRNPU, ERICH3, CYP1B1, RCBTB1, TRPM1, PPP2R1B, COL10A1, SLC28A2, EVX2, KCNN2, ABCA10, MYH13, EPHA10, MMUT, MNDA, FGFR2, SLC24A5, GRM6, ZNF347, HK2, FRMD4B, ING3, ACADVL, SLC35H1, SUCLG1, CLTCL1, GANC, SCN10A, COL11A1, CELSR1, ZNF429, MFSD12, ZNF582, KCNH4, TNS2, PTPN2, WDR90, SLCO4C1, ETFDH, CPVL, ACO1, SLIT3, NDUFB9, RPAP1, CLIC6, SLC25A30, CPT2, CRACR2A, PROC, GJC2, NQO2, MED13L, LAMB2, DNAH11, TMPRSS6, HSF4, ATP7B, ANAPC5, HPN, EPB41, SEMA3B, CLIP4, RNF121, MYO3B, SOCS2, R3HDML, MSH3, AMPD2, STAB1, GALNS, NNT, TBP, LMCD1, ADAMTSL4, FYB2, RBM24, PPM1J, WDR27, ARHGDIA, PAH, ACSF3, IL33R, SH3TC1, ALOX15, ABTB2, TMCO4, LRTM3, TBXT, IARS2, PLEKHG6, ALDH1L2, NOSIP, TRPC6, MYO7B, TATDN1, ADSS1, LEO1, LARS1, PRPS1L1, CBY2, LRP2, NPHP3, HACL2, DNASE1, LRP1B, GPSM1, KCNH8, CAPN11, PYGM, NAAA, DHODH, TMLHE, ANKRD2, GATA1, PTPRG, RTL10, TLX3, SLIT2, FIBCD1, ITGAM, MALRD1, RAX2, RP1L1, QDPR, TIGD1, SLC35A4, NOX5, SYNJ2, ENO3, VDR, ITPR3, KIAA0040, FAT3, PKHD1, PANO1, OPN5, NOSTRIN, MKLN1, ITPR1, NOTCH3
Column: 41598_2017_8655_MOESM2_ESM.xls-gene_list-Gene
Caption: of 401 non-synonymous SNVs covering 377 genes (no indels) were identified in FtMs (Table **S4**)  Table S4

Genes (271): INHBE, PLCG2, WASHC2C, PCTP, SLC4A7, USP9Y, PAH, EPPK1, LRTM3, IGFALS, HEPHL1, TCN1, DUOXA2, CLCN2, FRY, LDHA, ERCC1, DYNC2I1, LAMC3, PEX1, DNAJC1, MAP10, TRPM5, TAL1, ZNF225, WNT6, GOLGA4, PAX7, PEX26, RNF207, ATG12, NEURL3, ZNF780A, BMPR1B, FLNB, UMOD, RET, HSD17B4, FARP1, ROBO3, GSX1, DPYSL2, CST7, SPTBN5, DRD5, TSC2, KRT15, DISP1, KIF6, HOXB6, CCT5, RAB28, MROH8, KIF26B, SPATA31C1, HERC1, PKDREJ, ZNF679, LAMA5, IRF3, CCDC102A, SLC5A9, DYSF, PRSS56, PLGRKT, C18orf63, PNPLA1, DNAAF11, COL4A1, C20orf96, OPRD1, SLC4A9, PGBD5, SPMIP9, THSD4, GBA2, LGALS2, ATAD3A, POMGNT1, KRT5, ADAM8, FGD2, SLC52A1, ABCA9, HTR3A, E2F7, LINGO4, ANKRD13D, CDHR2, FOXP3, MYO9A, MTMR3, EDEM2, RHOB, PEBP4, COL4A5, SECISBP2, ARL6IP5, STAP2, ITPR3, PCYOX1L, EVPL, HDAC10, XIRP2, ETFB, PXDN, UGDH, CYB5R4, CHST15, CBLC, GFAP, GJB2, FRMD6, PEPD, POLH, BHLHE22, POLRMT, SKA3, GSK3A, CRPPA, NRSN2, SPATA31C2, RELN, KCNB1, TIGD7, DMGDH, TYRO3, TIMELESS, CNTN2, CTXN1, TCIRG1, SCAND1, PABPC5, NEFH, CERS4, NPC2, ELFN1, XKR6, VNN1, EFCAB6, POTEA, ACACB, AATF, SCAF1, KRT6A, RNF225, RAB11FIP1, KCNH5, SLC7A7, AMH, ORC2, KCND1, PDZK1, C1QB, SCAP, NR1H2, COL5A1, ZNF208, ANTXRL, KBTBD11, COL9A3, CTBP2, MYO5A, CNKSR1, LYPD4, WBP4, BTBD17, FTSJ1, TYSND1, PDE6A, LGALS9C, MAFA, TMEM250, DGKQ, PRAG1, OIT3, GOT2, AIRE, SETDB1, ESPNL, BTK, SEMA4G, CRACR2A, ANKS6, RETSAT, PARP6, TTC21A, MYO3B, ZNF316, PRPF8, MEF2C, SLC26A6, MYO18A, UPF1, PAMR1, COL18A1, SHQ1, LMTK1, LRCH3, ECE2, FBN3, DUOX1, AGPAT2, HOGA1, CACNA1I, ZDHHC13, HES6, MYO1F, KMT2C, PRCP, HMMR, GYS1, ATP5MGL, LRP12, ABCA3, HTR3E, CCDC141, CAMKK2, NBEAL2, EHD4, GNB2, SLC34A3, MYH2, NUDT17, C8G, XCR1, ATP2B2, SMAD6, CYP11A1, TRMO, TMC8, SUGCT, LPAR4, RUNDC1, AGAP3, PRSS36, TKT, NOP2, ACTRT2, HLA-DRB1, SLC14A2, ERCC6, ZNF107, FIGNL2, C20orf203, COL22A1, EPB41L4A, NACAD, SLC5A7, SUSD2, TUBB6, SGCD, EPB41, ZNRF3, BEST1, GTPBP1, PBX4, MICAL1, DDX46, ZFTA, LHX2, FLT4, PRPF3, GGH, SPATA21, TNFRSF6B, ARHGAP40, FGB, MAP3K10, KCTD18, MID1
Column: 41598_2017_8655_MOESM3_ESM.xls-Sheet1-Gene_refGene
Caption: non-synonymous SNVs and 20 exonic indels covering 275 genes were identified in MtFs (Table **S5**)  Table S5

Paper: PMC5567086
